Source: Rummagene, which extracts columns of genes from supplementary tables. Genes are given as human symbols even where the study used another organism, and not in the table's order.

Genes (17): AR, ATF4, CDX1, CDX2, CREB1, ETS1, GLI1, HDAC1, JUN, NFKB1, PPARA, PPARG, RELA, SMAD3, SP1, STAT3, TP53
Column: 42003_2024_6402_MOESM4_ESM.xlsx-5_Figure_5-Figure_5a

Genes (10): CIITA, HIVEP2, IRF1, NFKB1, RELA, RFX1, RFX5, RFXANK, RFXAP, STAT1
Column: 42003_2024_6402_MOESM4_ESM.xlsx-6_Figure_6-Figure_6b

Paper: PMC11161495
